Paper: PMC12546946
Source: Rummagene, which extracts columns of genes from supplementary tables. Genes are given as human symbols even where the study used another organism, and not in the table's order.

Column: 41598_2025_Article_20684.nxml-Table_2-Protein
Genes (12): CRP, MRC1, CD163, VCAM1, SAA1, FCGBP, SERPINA3, VWF, AZGP1, ORM1, TNC, GPX3

Column: 41598_2025_Article_20684.nxml-Table_4-Protein
Genes (6): VWF, LYVE1, GPX3, VCAM1, SERPINA3, FCGBP
